Paper: PMC7172859
Gene lists read by software from the paper's tables and supplementary files (Rummagene). Names were converted to human gene symbols, whatever the organism studied; row order is not kept.

Column: main.nxml--Primers_5_-3
Caption: Tokyo, Japan as described previously (Cong et al., 2013). Primer sequences are presented in **Table 1**  List of RT-qPCR primersSRCRCCNB2CD3EDDX47FARSBFSTFSTL4HSPA14IFNGR2KITNEGR1RFLBSMAD9ST6GALNAC2TNFRSF21TNFRSF8
Genes (15): FARSB, SRC, FSTL4, IFNGR2, CD3E, DDX47, HSPA14, SMAD9, TNFRSF21, TNFRSF8, NEGR1, CCNB2, ST6GALNAC2, FST, KIT
